Paper: PMC10746608 (part 11 of 37)
Source: Rummagene, which extracts columns of genes from supplementary tables. Genes are given as human symbols even where the study used another organism, and not in the table's order.

Column: 427_2023_709_MOESM4_ESM.xlsx-KLF4_Targets_Enrichment-Unnamed_357
Caption: goal, we first performed enrichment analyses on the lists of the known targets of **4**  Supplemental data file 4. GO analyses of TFs KLF4, MITF, NR3C1, and SOX2. (XLSX 2673 kb)
Genes (7): AGTRAP, ARID3A, COX20, LAMB1, SEC13, SLC44A4, SOX3

Column: 427_2023_709_MOESM4_ESM.xlsx-KLF4_Targets_Enrichment-Unnamed_358
Caption: goal, we first performed enrichment analyses on the lists of the known targets of **4**  Supplemental data file 4. GO analyses of TFs KLF4, MITF, NR3C1, and SOX2. (XLSX 2673 kb)
Genes (7): FBXL14, FRAT1, GSK3B, IL17RC, KLF4, PARP1, SLC44A1

Column: 427_2023_709_MOESM4_ESM.xlsx-KLF4_Targets_Enrichment-Unnamed_359
Caption: goal, we first performed enrichment analyses on the lists of the known targets of **4**  Supplemental data file 4. GO analyses of TFs KLF4, MITF, NR3C1, and SOX2. (XLSX 2673 kb)
Genes (6): APRT, FRAT2, KDM5B, PML, SLC44A2, TUBB

Column: 427_2023_709_MOESM4_ESM.xlsx-KLF4_Targets_Enrichment-Unnamed_360
Caption: goal, we first performed enrichment analyses on the lists of the known targets of **4**  Supplemental data file 4. GO analyses of TFs KLF4, MITF, NR3C1, and SOX2. (XLSX 2673 kb)
Genes (7): ASXL1, COMMD2, GNPDA1, HCK, RPS6KA5, STAB2, THRA

Column: 427_2023_709_MOESM4_ESM.xlsx-KLF4_Targets_Enrichment-Unnamed_361
Caption: goal, we first performed enrichment analyses on the lists of the known targets of **4**  Supplemental data file 4. GO analyses of TFs KLF4, MITF, NR3C1, and SOX2. (XLSX 2673 kb)
Genes (7): ARV1, BAIAP2L1, MRPS2, RAB10, RAD51C, YWHAB, ZNF616

Column: 427_2023_709_MOESM4_ESM.xlsx-KLF4_Targets_Enrichment-Unnamed_362
Caption: goal, we first performed enrichment analyses on the lists of the known targets of **4**  Supplemental data file 4. GO analyses of TFs KLF4, MITF, NR3C1, and SOX2. (XLSX 2673 kb)
Genes (7): CARM1, DPY30, GNGT2, MRPS7, NAGK, PACS1, PPP2R1A

Column: 427_2023_709_MOESM4_ESM.xlsx-KLF4_Targets_Enrichment-Unnamed_363
Caption: goal, we first performed enrichment analyses on the lists of the known targets of **4**  Supplemental data file 4. GO analyses of TFs KLF4, MITF, NR3C1, and SOX2. (XLSX 2673 kb)
Genes (7): ACADL, CANX, GLB1, RPS6KA2, SLC2A3, TAF6, TOPORS

Column: 427_2023_709_MOESM4_ESM.xlsx-KLF4_Targets_Enrichment-Unnamed_364
Caption: goal, we first performed enrichment analyses on the lists of the known targets of **4**  Supplemental data file 4. GO analyses of TFs KLF4, MITF, NR3C1, and SOX2. (XLSX 2673 kb)
Genes (6): HYAL2, KIT, NR2E1, RPS6KA1, TNIP2, UCHL5

Column: 427_2023_709_MOESM4_ESM.xlsx-KLF4_Targets_Enrichment-Unnamed_365
Caption: goal, we first performed enrichment analyses on the lists of the known targets of **4**  Supplemental data file 4. GO analyses of TFs KLF4, MITF, NR3C1, and SOX2. (XLSX 2673 kb)
Genes (6): ASB8, CHEK1, HYAL3, NR5A1, RDH5, YBX1

Column: 427_2023_709_MOESM4_ESM.xlsx-KLF4_Targets_Enrichment-Unnamed_366
Caption: goal, we first performed enrichment analyses on the lists of the known targets of **4**  Supplemental data file 4. GO analyses of TFs KLF4, MITF, NR3C1, and SOX2. (XLSX 2673 kb)
Genes (6): AFF4, B3GNT9, PDK3, PTGER4, RAB12, TIPE1

Column: 427_2023_709_MOESM4_ESM.xlsx-KLF4_Targets_Enrichment-Unnamed_367
Caption: goal, we first performed enrichment analyses on the lists of the known targets of **4**  Supplemental data file 4. GO analyses of TFs KLF4, MITF, NR3C1, and SOX2. (XLSX 2673 kb)
Genes (6): ASXL2, B3GNT8, CD38, DYNC1I2, PIDD1, TRIM27

Column: 427_2023_709_MOESM4_ESM.xlsx-KLF4_Targets_Enrichment-Unnamed_368
Caption: goal, we first performed enrichment analyses on the lists of the known targets of **4**  Supplemental data file 4. GO analyses of TFs KLF4, MITF, NR3C1, and SOX2. (XLSX 2673 kb)
Genes (6): ACADM, AHCY, B3GNT7, MGAT4B, SOX9, YWHAQ

Column: 427_2023_709_MOESM4_ESM.xlsx-KLF4_Targets_Enrichment-Unnamed_369
Caption: goal, we first performed enrichment analyses on the lists of the known targets of **4**  Supplemental data file 4. GO analyses of TFs KLF4, MITF, NR3C1, and SOX2. (XLSX 2673 kb)
Genes (6): ACADS, CASP6, GAN, GNAI3, POMK, TMPO

Column: 427_2023_709_MOESM4_ESM.xlsx-KLF4_Targets_Enrichment-Unnamed_370
Caption: goal, we first performed enrichment analyses on the lists of the known targets of **4**  Supplemental data file 4. GO analyses of TFs KLF4, MITF, NR3C1, and SOX2. (XLSX 2673 kb)
Genes (6): ASB1, B3GNT5, CPT1A, NOXO1, SNAPC2, SREBF1

Column: 427_2023_709_MOESM4_ESM.xlsx-KLF4_Targets_Enrichment-Unnamed_371
Caption: goal, we first performed enrichment analyses on the lists of the known targets of **4**  Supplemental data file 4. GO analyses of TFs KLF4, MITF, NR3C1, and SOX2. (XLSX 2673 kb)
Genes (5): ACTN1, CANX, DERL2, PARP6, SNAPC3

Column: 427_2023_709_MOESM4_ESM.xlsx-KLF4_Targets_Enrichment-Unnamed_372
Caption: goal, we first performed enrichment analyses on the lists of the known targets of **4**  Supplemental data file 4. GO analyses of TFs KLF4, MITF, NR3C1, and SOX2. (XLSX 2673 kb)
Genes (5): B3GNT4, CXCR4, FOXH1, MAP4K2, NUP62

Column: 427_2023_709_MOESM4_ESM.xlsx-KLF4_Targets_Enrichment-Unnamed_373
Caption: goal, we first performed enrichment analyses on the lists of the known targets of **4**  Supplemental data file 4. GO analyses of TFs KLF4, MITF, NR3C1, and SOX2. (XLSX 2673 kb)
Genes (5): MYBL2, PRKX, SEC13, SRRM1, VWA1

Column: 427_2023_709_MOESM4_ESM.xlsx-KLF4_Targets_Enrichment-Unnamed_374
Caption: goal, we first performed enrichment analyses on the lists of the known targets of **4**  Supplemental data file 4. GO analyses of TFs KLF4, MITF, NR3C1, and SOX2. (XLSX 2673 kb)
Genes (5): B3GNT2, MYBL1, PPP2CA, STARD3NL, UHMK1

Column: 427_2023_709_MOESM4_ESM.xlsx-KLF4_Targets_Enrichment-Unnamed_375
Caption: goal, we first performed enrichment analyses on the lists of the known targets of **4**  Supplemental data file 4. GO analyses of TFs KLF4, MITF, NR3C1, and SOX2. (XLSX 2673 kb)
Genes (5): NCOA3, PABPC1, PPP2CB, RUNX1, YWHAG

Column: 427_2023_709_MOESM4_ESM.xlsx-KLF4_Targets_Enrichment-Unnamed_376
Caption: goal, we first performed enrichment analyses on the lists of the known targets of **4**  Supplemental data file 4. GO analyses of TFs KLF4, MITF, NR3C1, and SOX2. (XLSX 2673 kb)
Genes (5): GPC1, MFGE8, NME2, TIAM1, YWHAH

Column: 427_2023_709_MOESM4_ESM.xlsx-KLF4_Targets_Enrichment-Unnamed_377
Caption: goal, we first performed enrichment analyses on the lists of the known targets of **4**  Supplemental data file 4. GO analyses of TFs KLF4, MITF, NR3C1, and SOX2. (XLSX 2673 kb)
Genes (5): APRT, DYNC1I2, SFRP1, SHOC2, TGIF1

Column: 427_2023_709_MOESM4_ESM.xlsx-KLF4_Targets_Enrichment-Unnamed_378
Caption: goal, we first performed enrichment analyses on the lists of the known targets of **4**  Supplemental data file 4. GO analyses of TFs KLF4, MITF, NR3C1, and SOX2. (XLSX 2673 kb)
Genes (5): GPC4, PCNA, RRAGA, TBP, UGDH

Column: 427_2023_709_MOESM4_ESM.xlsx-KLF4_Targets_Enrichment-Unnamed_379
Caption: goal, we first performed enrichment analyses on the lists of the known targets of **4**  Supplemental data file 4. GO analyses of TFs KLF4, MITF, NR3C1, and SOX2. (XLSX 2673 kb)
Genes (5): B3GNT7, MRPS33, TBL1X, TGIF2, TRIB3

Column: 427_2023_709_MOESM4_ESM.xlsx-KLF4_Targets_Enrichment-Unnamed_380
Caption: goal, we first performed enrichment analyses on the lists of the known targets of **4**  Supplemental data file 4. GO analyses of TFs KLF4, MITF, NR3C1, and SOX2. (XLSX 2673 kb)
Genes (5): ATP6V0D1, B3GNT4, EPS15, NUP133, SATB2

Column: 427_2023_709_MOESM4_ESM.xlsx-KLF4_Targets_Enrichment-Unnamed_381
Caption: goal, we first performed enrichment analyses on the lists of the known targets of **4**  Supplemental data file 4. GO analyses of TFs KLF4, MITF, NR3C1, and SOX2. (XLSX 2673 kb)
Genes (5): B3GNT2, DERL2, NCBP2, RANBP2, TLN1

Column: 427_2023_709_MOESM4_ESM.xlsx-KLF4_Targets_Enrichment-Unnamed_382
Caption: goal, we first performed enrichment analyses on the lists of the known targets of **4**  Supplemental data file 4. GO analyses of TFs KLF4, MITF, NR3C1, and SOX2. (XLSX 2673 kb)
Genes (5): AHCY, ARID1A, NEDD8, PFN1, SUZ12

Column: 427_2023_709_MOESM4_ESM.xlsx-KLF4_Targets_Enrichment-Unnamed_383
Caption: goal, we first performed enrichment analyses on the lists of the known targets of **4**  Supplemental data file 4. GO analyses of TFs KLF4, MITF, NR3C1, and SOX2. (XLSX 2673 kb)
Genes (5): CST3, DYNC1H1, GDPD3, TP53, YWHAZ

Column: 427_2023_709_MOESM4_ESM.xlsx-KLF4_Targets_Enrichment-Unnamed_384
Caption: goal, we first performed enrichment analyses on the lists of the known targets of **4**  Supplemental data file 4. GO analyses of TFs KLF4, MITF, NR3C1, and SOX2. (XLSX 2673 kb)
Genes (5): CCNA2, GDPD5, LLGL1, NPM1, RXRA

Column: 427_2023_709_MOESM4_ESM.xlsx-KLF4_Targets_Enrichment-Unnamed_385
Caption: goal, we first performed enrichment analyses on the lists of the known targets of **4**  Supplemental data file 4. GO analyses of TFs KLF4, MITF, NR3C1, and SOX2. (XLSX 2673 kb)
Genes (5): CD59, COX5A, EPHA2, NUP50, PTGES3

Column: 427_2023_709_MOESM4_ESM.xlsx-KLF4_Targets_Enrichment-Unnamed_386
Caption: goal, we first performed enrichment analyses on the lists of the known targets of **4**  Supplemental data file 4. GO analyses of TFs KLF4, MITF, NR3C1, and SOX2. (XLSX 2673 kb)
Genes (5): LY6G6C, MIB2, PPP2CA, PTGFR, TMEM219

Column: 427_2023_709_MOESM4_ESM.xlsx-KLF4_Targets_Enrichment-Unnamed_387
Caption: goal, we first performed enrichment analyses on the lists of the known targets of **4**  Supplemental data file 4. GO analyses of TFs KLF4, MITF, NR3C1, and SOX2. (XLSX 2673 kb)
Genes (5): CAMK2B, CCT7, DUOX1, MYO9B, PDE1A

Column: 427_2023_709_MOESM4_ESM.xlsx-KLF4_Targets_Enrichment-Unnamed_388
Caption: goal, we first performed enrichment analyses on the lists of the known targets of **4**  Supplemental data file 4. GO analyses of TFs KLF4, MITF, NR3C1, and SOX2. (XLSX 2673 kb)
Genes (5): AP2B1, CAMK2D, CD55, LHB, PPP2CB

Column: 427_2023_709_MOESM4_ESM.xlsx-KLF4_Targets_Enrichment-Unnamed_389
Caption: goal, we first performed enrichment analyses on the lists of the known targets of **4**  Supplemental data file 4. GO analyses of TFs KLF4, MITF, NR3C1, and SOX2. (XLSX 2673 kb)
Genes (5): CCT4, FKBP1A, PIK3R1, RRN3, RXRA

Column: 427_2023_709_MOESM4_ESM.xlsx-KLF4_Targets_Enrichment-Unnamed_390
Caption: goal, we first performed enrichment analyses on the lists of the known targets of **4**  Supplemental data file 4. GO analyses of TFs KLF4, MITF, NR3C1, and SOX2. (XLSX 2673 kb)
Genes (5): CRHR1, PDZD11, POLDIP3, RANBP2, RPA3

Column: 427_2023_709_MOESM4_ESM.xlsx-KLF4_Targets_Enrichment-Unnamed_391
Caption: goal, we first performed enrichment analyses on the lists of the known targets of **4**  Supplemental data file 4. GO analyses of TFs KLF4, MITF, NR3C1, and SOX2. (XLSX 2673 kb)
Genes (5): APH1A, LEF1, ORMDL2, SUZ12, TCEA1

Column: 427_2023_709_MOESM4_ESM.xlsx-KLF4_Targets_Enrichment-Unnamed_392
Caption: goal, we first performed enrichment analyses on the lists of the known targets of **4**  Supplemental data file 4. GO analyses of TFs KLF4, MITF, NR3C1, and SOX2. (XLSX 2673 kb)
Genes (5): CTNNB1, DLL1, DYNC1H1, GPC1, NLN

Column: 427_2023_709_MOESM4_ESM.xlsx-KLF4_Targets_Enrichment-Unnamed_393
Caption: goal, we first performed enrichment analyses on the lists of the known targets of **4**  Supplemental data file 4. GO analyses of TFs KLF4, MITF, NR3C1, and SOX2. (XLSX 2673 kb)
Genes (5): DPAGT1, GPC4, NPM1, SCFD1, THBS1

Column: 427_2023_709_MOESM4_ESM.xlsx-KLF4_Targets_Enrichment-Unnamed_394
Caption: goal, we first performed enrichment analyses on the lists of the known targets of **4**  Supplemental data file 4. GO analyses of TFs KLF4, MITF, NR3C1, and SOX2. (XLSX 2673 kb)
Genes (5): AURKB, DSN1, NUP188, PTGES2, TBL1X

Column: 427_2023_709_MOESM4_ESM.xlsx-KLF4_Targets_Enrichment-Unnamed_395
Caption: goal, we first performed enrichment analyses on the lists of the known targets of **4**  Supplemental data file 4. GO analyses of TFs KLF4, MITF, NR3C1, and SOX2. (XLSX 2673 kb)
Genes (5): CD80, DUOX2, KLHL2, RACGAP1, RNF2

Column: 427_2023_709_MOESM4_ESM.xlsx-KLF4_Targets_Enrichment-Unnamed_396
Caption: goal, we first performed enrichment analyses on the lists of the known targets of **4**  Supplemental data file 4. GO analyses of TFs KLF4, MITF, NR3C1, and SOX2. (XLSX 2673 kb)
Genes (5): APOE, CBR3, HSPD1, PEBP1, UBE2G1

Column: 427_2023_709_MOESM4_ESM.xlsx-KLF4_Targets_Enrichment-Unnamed_397
Caption: goal, we first performed enrichment analyses on the lists of the known targets of **4**  Supplemental data file 4. GO analyses of TFs KLF4, MITF, NR3C1, and SOX2. (XLSX 2673 kb)
Genes (5): DOHH, RANBP2, RCE1, TAF1D, TTF2

Column: 427_2023_709_MOESM4_ESM.xlsx-KLF4_Targets_Enrichment-Unnamed_398
Caption: goal, we first performed enrichment analyses on the lists of the known targets of **4**  Supplemental data file 4. GO analyses of TFs KLF4, MITF, NR3C1, and SOX2. (XLSX 2673 kb)
Genes (5): COMT, NQO1, PABPN1, RALGDS, UBE2G2

Column: 427_2023_709_MOESM4_ESM.xlsx-KLF4_Targets_Enrichment-Unnamed_399
Caption: goal, we first performed enrichment analyses on the lists of the known targets of **4**  Supplemental data file 4. GO analyses of TFs KLF4, MITF, NR3C1, and SOX2. (XLSX 2673 kb)
Genes (5): ACTG1, ERBB2, NQO2, PEX12, SPTBN1

Column: 427_2023_709_MOESM4_ESM.xlsx-KLF4_Targets_Enrichment-Unnamed_400
Caption: goal, we first performed enrichment analyses on the lists of the known targets of **4**  Supplemental data file 4. GO analyses of TFs KLF4, MITF, NR3C1, and SOX2. (XLSX 2673 kb)
Genes (5): CCND2, EGR1, NUP43, PEX13, PNPLA8

Column: 427_2023_709_MOESM4_ESM.xlsx-KLF4_Targets_Enrichment-Unnamed_401
Caption: goal, we first performed enrichment analyses on the lists of the known targets of **4**  Supplemental data file 4. GO analyses of TFs KLF4, MITF, NR3C1, and SOX2. (XLSX 2673 kb)
Genes (5): CCND1, EGR3, MTA2, NFYB, SPCS2

Column: 427_2023_709_MOESM4_ESM.xlsx-KLF4_Targets_Enrichment-Unnamed_402
Caption: goal, we first performed enrichment analyses on the lists of the known targets of **4**  Supplemental data file 4. GO analyses of TFs KLF4, MITF, NR3C1, and SOX2. (XLSX 2673 kb)
Genes (5): CAPN2, CAPZA2, PTGES2, YES1, ZNF189

Column: 427_2023_709_MOESM4_ESM.xlsx-KLF4_Targets_Enrichment-Unnamed_403
Caption: goal, we first performed enrichment analyses on the lists of the known targets of **4**  Supplemental data file 4. GO analyses of TFs KLF4, MITF, NR3C1, and SOX2. (XLSX 2673 kb)
Genes (5): CAPN1, CTNNB1, PLEKHA2, RCC2, ZNF184

Column: 427_2023_709_MOESM4_ESM.xlsx-KLF4_Targets_Enrichment-Unnamed_404
Caption: goal, we first performed enrichment analyses on the lists of the known targets of **4**  Supplemental data file 4. GO analyses of TFs KLF4, MITF, NR3C1, and SOX2. (XLSX 2673 kb)
Genes (5): COPG2, GGT1, INSR, NFYC, TAF10

Column: 427_2023_709_MOESM4_ESM.xlsx-KLF4_Targets_Enrichment-Unnamed_405
Caption: goal, we first performed enrichment analyses on the lists of the known targets of **4**  Supplemental data file 4. GO analyses of TFs KLF4, MITF, NR3C1, and SOX2. (XLSX 2673 kb)
Genes (5): ARID3A, COPG1, IGF2, PTGES3, SH3GL2

Column: 427_2023_709_MOESM4_ESM.xlsx-KLF4_Targets_Enrichment-Unnamed_406
Caption: goal, we first performed enrichment analyses on the lists of the known targets of **4**  Supplemental data file 4. GO analyses of TFs KLF4, MITF, NR3C1, and SOX2. (XLSX 2673 kb)
Genes (5): GNG12, GNPDA1, PNPLA2, SCD5, SH3GL1

Column: 427_2023_709_MOESM4_ESM.xlsx-KLF4_Targets_Enrichment-Unnamed_407
Caption: goal, we first performed enrichment analyses on the lists of the known targets of **4**  Supplemental data file 4. GO analyses of TFs KLF4, MITF, NR3C1, and SOX2. (XLSX 2673 kb)
Genes (5): CARM1, DPAGT1, PDGFRA, PPP1CA, ZWINT

Column: 427_2023_709_MOESM4_ESM.xlsx-KLF4_Targets_Enrichment-Unnamed_408
Caption: goal, we first performed enrichment analyses on the lists of the known targets of **4**  Supplemental data file 4. GO analyses of TFs KLF4, MITF, NR3C1, and SOX2. (XLSX 2673 kb)
Genes (5): ALG14, ATAT1, CCT6A, SRP19, TAF6

Column: 427_2023_709_MOESM4_ESM.xlsx-KLF4_Targets_Enrichment-Unnamed_409
Caption: goal, we first performed enrichment analyses on the lists of the known targets of **4**  Supplemental data file 4. GO analyses of TFs KLF4, MITF, NR3C1, and SOX2. (XLSX 2673 kb)
Genes (5): ATP1B3, CYP26A1, NUP188, PDP2, RAN

Column: 427_2023_709_MOESM4_ESM.xlsx-MITF_Targets_enrichment-Unnamed_2
Caption: goal, we first performed enrichment analyses on the lists of the known targets of **4**  Supplemental data file 4. GO analyses of TFs KLF4, MITF, NR3C1, and SOX2. (XLSX 2673 kb)
Genes (70): AHCYL1, ALK, AMHR2, APP, ARHGAP8, ARPC1B, ATF2, BCAR3, BLM, CALML6, CAMK2D, CDKN1A, CDKN1B, CHRNA1, CITED2, CLTC, COX19, CRTC2, CYFIP1, DTYMK, EDA, EIF4A2, ERRFI1, FKBP1A, GNAZ, GSK3B, GTF2B, HDAC5, IL10, IRS1, ITSN2, LAMA5, LIN54, MAML2, MAP2K3, MAX, MTMR14, NAB1, NAPA, NCKAP1, PFKFB3, PI4K2B, PIGU, PPP1R15A, PRKAR1B, PRKX, PRR5, RAB3A, RAB5B, RGS17, RPL5, RTKN, SCARB2, SEH1L, SEMA5A, SHC4, SLC23A2, SLC27A1, SLC35B2, SLC46A1, SLC47A2, SRC, TENM2, TGIF1, TRAF3IP2, TRIO, USP6NL, VAV3, WIPF1, ZFYVE9

Column: 427_2023_709_MOESM4_ESM.xlsx-MITF_Targets_enrichment-Unnamed_3
Caption: goal, we first performed enrichment analyses on the lists of the known targets of **4**  Supplemental data file 4. GO analyses of TFs KLF4, MITF, NR3C1, and SOX2. (XLSX 2673 kb)
Genes (76): AHCYL1, AHCYL2, AKAP8, ARHGAP8, ARPC5L, ARRB1, ATF2, ATP6V0B, CCNT1, CDKN1A, CDKN1B, CEBPB, CHD9, CLTC, CRTC3, CTNND2, CTSZ, CXCL8, CYFIP1, DENND1A, DOCK3, EEF2K, ERO1A, ERRFI1, FECH, GCM1, GDA, GNAZ, GRK4, GSK3B, HDAC2, HEXB, IL23R, IRS1, ITGB5, ITPR1, ITSN2, JUN, LAMA5, MOCS2, MTMR14, NAB1, NAB2, NCKAP1, ODC1, PIK3CD, PKN3, PRKAA1, PRKAG2, PRKCB, PRKCZ, PRR5, RAB5C, RGS14, RPL5, RPTOR, SCARB1, SCARB2, SEH1L, SEMA5B, SERPINE1, SH3KBP1, SLC20A2, SLC44A3, SLC46A1, SRC, ST6GAL1, ST6GALNAC2, TES, TRIO, USP6NL, UXS1, VAV3, WIPF1, WWTR1, ZFYVE9

Column: 427_2023_709_MOESM4_ESM.xlsx-MITF_Targets_enrichment-Unnamed_4
Caption: goal, we first performed enrichment analyses on the lists of the known targets of **4**  Supplemental data file 4. GO analyses of TFs KLF4, MITF, NR3C1, and SOX2. (XLSX 2673 kb)
Genes (81): AHCYL1, AK1, AKAP8, AP1B1, APP, ARHGAP8, ARPC5L, ASAP3, ATP6V1G1, CABIN1, CCND1, CDKN1A, CDKN1B, CHD4, CHD9, CHRM1, CITED2, CITED4, CLSTN1, CLTA, CLTC, CXCL8, DOCK4, DOCK9, ECI1, EEF2K, FARP2, FGF1, FHL2, FLCN, FOXO3, GABARAP, GNAI1, GNAI3, GSK3B, GSN, HDAC2, HIP1, HM13, HSP90AA1, IFIT3, IRS1, ITGB5, ITPR1, ITSN1, LPGAT1, NAB2, NCKAP1, NUP188, PANK2, PIK3CD, PLAT, PPP1R10, PRKAR1A, PRKCSH, PTPRS, RAB43, RASGRF2, RNF14, ROCK2, RORA, RPL3, RPL5, SEC61A2, SERPINE1, SH3KBP1, SLC27A1, SLC2A1, SLC46A1, SMAD3, SRC, ST6GALNAC2, SYK, TAF9, TOMM20, TRAF3IP2, TRIO, WIPF1, WNT2B, XYLT1, ZFYVE9

Column: 427_2023_709_MOESM4_ESM.xlsx-MITF_Targets_enrichment-Unnamed_5
Caption: goal, we first performed enrichment analyses on the lists of the known targets of **4**  Supplemental data file 4. GO analyses of TFs KLF4, MITF, NR3C1, and SOX2. (XLSX 2673 kb)
Genes (85): ADCY2, ADK, AHCYL1, AMD1, AQP7, ARF4, ARHGEF28, ARPC1B, ARRB1, ASCL1, ATP6V0E1, BCL2A1, BHLHE41, BRCA1, CALML6, CBLB, CDKN1B, CERK, CLSTN1, CLTA, CLTC, COX5A, CTSZ, CYTH3, DTNBP1, EHMT2, ENO1, ETS1, FAM13A, FGFRL1, FHL2, GGA2, GNAI3, HIF1A, IRS1, IRS2, ITGB2, ITPR1, ITSN1, LAMA2, LPGAT1, MAP1LC3B, MAPKAP1, MAX, MOGAT1, NCF2, NRP2, NUDT3, PEBP1, PHLPP1, PIK3CB, PIK3CD, PLD5, PPP3R1, PRKAG2, PRKAR2B, PRKCSH, RASGRF2, RBPJ, RNF2, ROCK2, RORB, RPL3, RPTOR, RRAGC, SEC61A1, SERPINE1, SESN1, SH3KBP1, SLC2A1, SLC3A1, SLC46A1, SPHK1, SRC, STMN1, SYK, TGIF2, TRAF3IP2, TRIO, UBA7, UBE2I, ULK4, VAV3, WAS, ZFYVE9

Column: 427_2023_709_MOESM4_ESM.xlsx-MITF_Targets_enrichment-Unnamed_6
Caption: goal, we first performed enrichment analyses on the lists of the known targets of **4**  Supplemental data file 4. GO analyses of TFs KLF4, MITF, NR3C1, and SOX2. (XLSX 2673 kb)
Genes (91): ADCY2, AHCYL1, AK2, AKAP6, ARHGAP1, ARHGEF10L, ARPC1B, ARPC5L, ATP6V1H, BACH2, BHLHE41, CALML6, CAV1, CBLB, CCNT1, CELSR2, CERK, CLTA, CLTC, CRKL, CSE1L, CTBP2, CTNND1, CUL5, CXCL8, DOCK3, DOCK9, EIF4A3, ENO1, ENO2, FNBP1L, GABARAP, GJA3, GNA13, GNAI3, HDAC11, HELZ2, IGF1R, IL1RAP, IRS1, ITGB3, ITPR1, ITPR2, ITSN1, LAMA1, LAMC3, LGALS3, MAML2, MAP1LC3B, MAPT, MLST8, MPZ, MT1X, MYLK, NAB1, NCF2, PDXK, PIK3CB, PIK3CD, PIK3R2, PIK3R3, PIK3R4, PINX1, PREX1, PRKAG2, PRKCB, PRKCD, PRKCSH, PXN, RAB43, RASGRF1, RASGRF2, RBPJ, RHEB, RIMS3, ROCK2, RORA, RPL8, RPS6KA5, RPTOR, RTKN, SERPINE1, SLC11A2, SLC3A2, SLC44A1, SLC4A2, SRC, STAT1, UBE2D3, WIPF1, XPO1

Column: 427_2023_709_MOESM4_ESM.xlsx-MITF_Targets_enrichment-Unnamed_7
Caption: goal, we first performed enrichment analyses on the lists of the known targets of **4**  Supplemental data file 4. GO analyses of TFs KLF4, MITF, NR3C1, and SOX2. (XLSX 2673 kb)
Genes (91): AAAS, ADCY2, AKAP6, AKT3, AP1G1, ARHGAP18, ARHGAP35, ARHGEF10L, ARPC5L, ARRB1, ATP6V0A4, ATP6V1H, BCL2L13, BHLHE41, BMI1, CLTA, CLTC, CREM, CRKL, CTBP1, CTSV, ECI1, FAM13A, FGF1, FHL2, GGA1, GLS, GMPS, GNA14, GNAI3, GNAS, GOLGA4, GRM1, HOXC13, HSPB1, IGF1R, IKBKB, IRS1, IRS2, ITGB3, ITPR1, ITPR2, ITPR3, ITSN1, LAMA1, LAMC3, LRP5, MCOLN1, MECOM, MOGAT1, NAB2, NAMPT, NCF2, PANK3, PEBP1, PIK3C2B, PIK3CB, PIK3CD, PIK3R3, PITPNB, PKN1, PLD1, PLXND1, PPP2R1B, PREX1, PRF1, PRKAG2, PSMD6, RASGRF1, RB1CC1, ROBO1, ROCK2, RORA, RORB, RPL8, RPS6KA5, RRAGB, RXRA, SERPINE1, SLC4A2, SMG5, SPRED1, SRC, TSKU, UBE2D1, USP9X, VPS35, WIPF1, YWHAQ, ZDHHC8, ZFYVE1

Column: 427_2023_709_MOESM4_ESM.xlsx-MITF_Targets_enrichment-Unnamed_8
Caption: goal, we first performed enrichment analyses on the lists of the known targets of **4**  Supplemental data file 4. GO analyses of TFs KLF4, MITF, NR3C1, and SOX2. (XLSX 2673 kb)
Genes (89): ADCY2, AP2A2, AQP2, ARHGAP1, ARHGAP4, ARHGEF10L, ARPC1B, ARRB1, ASAP1, ATP1A1, CHD4, CLTA, CLTC, CP, CRKL, CYTH4, DPYSL2, EGFR, ELK4, ETS1, FNBP1L, FTH1, GJA3, GMPR, GNAI1, GNS, HERC5, HEXB, HIF1A, HSPD1, ICAM1, IGF1R, IRS2, ITGB3, ITPR2, ITPR3, KAT5, LAMP2, LPAR1, MAP1LC3B, MAPK12, MAPKAP1, MAX, MECP2, MED15, MLST8, MMP2, MOGS, MT1X, NAGPA, NCOA2, NDST1, NEDD4L, NRAS, PANK1, PIK3C2B, PIK3CB, PIK3CD, PIK3R2, PIM1, PITPNB, PLCG1, PPP2R1B, PRKCZ, PRKX, PSMD6, PTPRJ, PUM1, RASSF1, RBBP4, RCC1, RORA, RPS6KA2, RPTOR, RRAGD, RRBP1, SERPINE1, SH3BP4, SH3GLB2, SHH, SIN3B, SLC2A1, SRC, TBK1, TRAPPC12, UBE2D3, VAV1, WIPF1, ZFYVE9

Column: 427_2023_709_MOESM4_ESM.xlsx-MITF_Targets_enrichment-Unnamed_9
Caption: goal, we first performed enrichment analyses on the lists of the known targets of **4**  Supplemental data file 4. GO analyses of TFs KLF4, MITF, NR3C1, and SOX2. (XLSX 2673 kb)
Genes (93): ABR, ADCY2, ADM, AK5, AKT3, AP1S2, AP4M1, ARHGAP17, ARHGAP35, ARHGEF10L, ARRB1, ASAP1, ATG3, ATP6V1E1, BLOC1S4, BRCA1, CCND1, CDH5, CHP1, CLTA, DEPTOR, DNM2, DOCK9, EDNRB, EIF4EBP1, ELK4, ENO1, FOS, FTH1, GANAB, GNAI1, GNG2, HIF1A, HLA-A, HSPB1, ICAM1, IKBKB, IL4I1, IQGAP3, ITGB3, ITPR1, ITPR3, JUNB, KAT5, KIF17, KLC1, LAMA3, LITAF, LTBP4, MAPK13, MED11, MLST8, MRPL40, MTDH, MTMR14, MYLK, NCF2, NPAS2, PARP16, PIK3CB, PIK3R2, PIK3R3, PLD6, PPP2R1B, PRKCA, PRKCZ, PRKX, QPRT, RAB22A, RAP1GAP, RBPJ, RGS3, RHOT2, RORA, RPS6KA1, RPS6KA2, RPS6KA5, RPTOR, SCMH1, SHH, SIN3A, SLC4A4, SLC5A1, SLC8A1, SREBF1, STMN1, TBC1D10A, TBC1D13, TF, UBB, UBE2D1, UBE2D3, WASL

Column: 427_2023_709_MOESM4_ESM.xlsx-MITF_Targets_enrichment-Unnamed_10
Caption: goal, we first performed enrichment analyses on the lists of the known targets of **4**  Supplemental data file 4. GO analyses of TFs KLF4, MITF, NR3C1, and SOX2. (XLSX 2673 kb)
Genes (94): AKAP1, AKAP13, AKT3, AP1S1, AP2A2, AP4M1, ARHGAP35, ARHGAP4, ARHGDIA, ARRB1, ATG3, ATP6V1E2, BLOC1S4, BLOC1S6, CAMKK1, CBLB, CCNB1, CCND1, CRKL, DEPTOR, DPYSL5, EEF2K, EFCAB6, ETS1, FGD1, FGF1, FNBP1L, FNIP1, FRAT2, FTH1, GABARAPL2, GLS, GNG5, HELZ2, HLA-G, HMOX1, HOXC13, ICAM1, IER2, IGF1R, IKBKB, IRS2, ITPR2, ITSN1, JUNB, LAPTM4A, LIPC, MAPK1, MAPKAP1, MBNL1, MECP2, MED13, MEF2C, MLST8, NEDD4L, NFKB1, NPAS2, NUP85, OPA1, PIK3CB, PIK3CD, PIK3R2, PLAU, PLB1, PLD1, PPP1CC, PREX1, PRKACB, PRKCA, PRKCSH, PRKX, PSMD6, PXN, RAB8B, RBPJ, RORA, RPS6KA2, RPS6KA5, RPTOR, SFN, SIN3B, SIX6, SLC2A1, SLC4A4, SNTA1, STON2, TBC1D14, TBK1, TXN, UBB, UBE2D1, WAS, WASL, YBX1

Column: 427_2023_709_MOESM4_ESM.xlsx-MITF_Targets_enrichment-Unnamed_11
Caption: goal, we first performed enrichment analyses on the lists of the known targets of **4**  Supplemental data file 4. GO analyses of TFs KLF4, MITF, NR3C1, and SOX2. (XLSX 2673 kb)
Genes (101): ACAP3, ADCY2, AKAP13, AKT3, AP3S1, AQP1, ARHGAP35, ARHGAP4, ASAP2, ATIC, ATP6V1B2, ATP6V1E2, BLOC1S6, CCND1, CDH5, CFL2, CHD4, CHRDL1, COX14, CREB3L2, CRKL, CTNNA1, CTSL, DBP, DENND2D, EEA1, EGFR, ENO1, FADS1, FADS2, FAM13A, FLCN, FOXO3, FTH1, GABARAPL2, GNA13, GNAI1, GNG4, GNPTAB, GOLGA1, GOLGA3, GPHN, HELZ2, HSP90AA1, IKBKB, ITPR1, ITPR2, ITPR3, KPNA2, LAMC1, LAMTOR2, LAPTM4A, LDHA, LIPC, MAPK1, MBNL1, MEF2C, MEF2D, MYOZ2, NARS2, NDST4, NEDD4L, NFKBIA, NME1, OPHN1, PARP8, PIK3C2B, PIK3CB, PIK3R2, PIK3R3, PPAT, PPM1F, PPP1CC, PREX1, PRKACB, PRKCA, PRKCZ, RASGRF2, RB1CC1, RBBP4, RPL8, RPS6KA1, RPS6KA2, RPS6KA4, RPS6KA5, RRAS, SCMH1, SIN3B, SLC9A1, SNX2, STMN1, SYDE2, TBC1D17, TBK1, TYMS, UBC, UBE2D1, WASL, WLS, XPO1, YWHAQ

Column: 427_2023_709_MOESM4_ESM.xlsx-MITF_Targets_enrichment-Unnamed_12
Caption: goal, we first performed enrichment analyses on the lists of the known targets of **4**  Supplemental data file 4. GO analyses of TFs KLF4, MITF, NR3C1, and SOX2. (XLSX 2673 kb)
Genes (91): ACAP2, ADCY2, AKAP12, AKT3, AP1G1, AP1S2, ARHGAP4, ARHGDIA, ASAP2, ATG10, ATP6V1D, ATP6V1H, CA4, CCND1, CHGB, CHMP1B, COTL1, CREB3L2, CRKL, DEPTOR, DOCK10, DPYSL2, EBF1, EGFR, FAM13A, FGR, FNBP1L, FTH1, GABARAPL2, GANAB, GATA2, GNA11, GNA14, GNAI1, GNG2, GNPTAB, GRIN2A, HMOX2, HSP90AA1, HSPB1, IKBKB, ITPR3, KAT5, LAMP1, LAMTOR1, MAPK3, MEF2C, MEF2D, MLST8, MSI2, MTA3, NAMPT, NRAS, NT5C, OPHN1, PHLDA1, PIK3CB, PIK3R2, PIM1, PIP4K2A, PLA2G6, PLAU, PLB1, PLD1, PLD3, PPCDC, PPP1CC, PPP2R1B, PREX1, PRKCZ, PSMD6, RAB6B, RNF213, RPS6KA1, RPS6KA2, RPS6KA5, RXRA, SH3D19, SHB, SIN3A, SLC4A4, SMAD7, STMN1, TBC1D10A, TBK1, TERT, TRIM25, UBB, UBC, YBX1, YWHAQ

Column: 427_2023_709_MOESM4_ESM.xlsx-MITF_Targets_enrichment-Unnamed_13
Caption: goal, we first performed enrichment analyses on the lists of the known targets of **4**  Supplemental data file 4. GO analyses of TFs KLF4, MITF, NR3C1, and SOX2. (XLSX 2673 kb)
Genes (99): AKAP13, AKT3, AP1S1, AP2A2, ARHGAP1, ARHGDIA, ARHGEF9, ATG10, ATIC, ATP6V1C1, ATP6V1E1, ATP6V1H, BLOC1S1, CCND1, CDH1, CDH5, CDK5RAP2, CHEK2, CIC, CRKL, CTSL, CYB5R3, DOCK10, DUSP4, EGFR, ETS1, FNBP1L, FNIP2, FOXO3, GNA13, GNG7, GTF3A, HCK, HHAT, HMOX1, IKBKB, ITPR2, KAT5, KPNA4, LAMC1, LAMP1, LAMTOR4, LIPC, LIPG, LMCD1, LTBP3, MAP2K2, MAPK1, MAPK3, MCF2L, MED10, NAGLU, NAMPT, NCOA2, NCOR2, NRAS, PAK1, PCSK6, PIK3C2B, PIK3R2, PIP4K2C, PLA2G6, PLCE1, PLCG1, PLD1, PLXNC1, PPP2R1B, PPP3R1, PRKACB, PRKAR2B, PSD3, PSMD6, RB1CC1, RBFOX2, RPL35, RPS6KA1, RPS6KA2, RXRA, SEC13, SIN3A, SPP1, ST3GAL4, STK10, STMN1, TBC1D10A, TERT, THEM4, TIMP3, TMOD1, TRAPPC2L, TSC1, TUBA1C, UBB, UBC, UBTF, XPO1, YWHAH, YWHAQ, ZFYVE16

Column: 427_2023_709_MOESM4_ESM.xlsx-MITF_Targets_enrichment-Unnamed_14
Caption: goal, we first performed enrichment analyses on the lists of the known targets of **4**  Supplemental data file 4. GO analyses of TFs KLF4, MITF, NR3C1, and SOX2. (XLSX 2673 kb)
Genes (97): ABCC1, ABL1, ABR, ADCY9, AKAP13, AKT3, AP1B1, AP2A2, ARHGAP35, ATG3, ATP6V0A1, ATP6V0A4, ATP6V1C1, BLOC1S3, BSG, CALM1, CAPN2, CBX8, CDK20, CHAC1, CRKL, DAG1, DENND2A, DNMBP, E2F1, E2F5, EGFR, EPHB3, FLNB, FNBP1, FTH1, GAST, GM2A, GNA11, GNA12, GNA14, GNAI1, GNG2, GOLGA4, GPR176, GRB10, HADH, HIF1A, IER3, IGF1R, IKBKB, ITGB8, ITPR3, JAK2, KPNA2, LAMTOR3, LDLRAP1, MAPK1, MAPK3, MEF2C, MIF, MYBL2, NAGLU, NAMPT, NRAS, OPHN1, OSBP, PARD3, PDCD10, PGM1, PIK3CB, PIP4K2A, PLAU, PLCG1, PLD1, PNISR, PPAT, PREX1, PRKACB, PRKAR2B, PRKCB, PRKCE, PRKCZ, RB1CC1, RGS3, RICTOR, RPL35, RPS6KA2, SKI, SLC2A8, SRGAP1, ST3GAL1, TBC1D10A, TBC1D15, TUBA1B, UBB, UBC, VPS37C, WASL, WDR91, WIPI1, ZMIZ1
